Gene lists read by software from the paper's tables and supplementary files (Rummagene). Names were converted to human gene symbols, whatever the organism studied; row order is not kept.

Genes (17): CCND2, CDH1, CDK4, CYP19A1, ERCC3, ESR1, F11R, HNF1B, IDH1, KDR, KIT, KRAS, MAP2K1, MET, MLH1, MLH3, MSH6
Column: 41598_2019_Article_53636.nxml--Gene_1
Caption: NGS analyses of primary CMs from 114 patients (Table 1) revealed on average **2**  The summary of the pathogenic and likely pathogenic variants detected in the 114 patients with primary cutaneous melanomaNBN(total 4)PARD3(total 7)PDGFRA(total 1)PIK3CA(total 2)PPM1DPPP6CPTEN(total 3)RB1SF3B1(total 5)SMARCB1SNAI2TJP1TP53(total 8)ZEB1ZEB2

Genes (15): NBN, PARD3, PDGFRA, PIK3CA, PPM1D, PPP6C, PTEN, RB1, SF3B1, SMARCB1, SNAI2, TJP1, TP53, ZEB1, ZEB2
Column: 41598_2019_Article_53636.nxml--Gene_2

Genes (39): ARID1A, ARID2, ATM, BARD1, BRCA1, BRCA2, BRIP1, CCND2, CYP19A1, ERCC3, ESR1, ESR2, F11R, HNF1B, IDH1, JAM2, JAM3, KDR, KIT, MET, MLH3, MSH6, MYC, NBN, PALB2, PARD3, PIK3CA, POT1, PPM1D, PPP6C, PTEN, RAD51D, RB1, SF3B1, SNAI2, TJP1, TP53, ZEB1, ZEB2
Column: 41598_2019_53636_MOESM2_ESM.xlsx-benign_likely_benign-gene
Caption: NGS analyses of primary CMs from **1**  Supplementary Table 1

Paper: PMC6863855
